Paper: PMC12572991
Source: Rummagene, which extracts columns of genes from supplementary tables. Genes are given as human symbols even where the study used another organism, and not in the table's order.

Column: ao5c05768_si_001.pdf-3-PRKCG
Genes (8): PRKACA, PRKCA, MAPK1, CDK2, CSNK2A1, CDK1, PAK1, MAPK3
